Gene lists read by software from the paper's tables and supplementary files (Rummagene). Names were converted to human gene symbols, whatever the organism studied; row order is not kept.

Genes (1423): AAAS AAR2 AARD AASDH AASDHPPT ABCA1 ABCA4 ABCA5 ABCA9 ABCB4 ABCC3 ABCD4 ABCG1 ABI1 ACAD9 ACBD4 ACOT7 ACSL3 ACSL6 ACTL6B ACTN4 ADAD2 ADAMTS12 ADAMTS18 ADAMTS19 ADAMTS4 ADCY4 ADGB ADGRD1 ADGRG4 ADGRG7 ADH1B ADHFE1 ADPRS ADRA1D ADRB3 AFF2 AFG2B AFG3L2 AGAP1 AGFG1 AHRR AK8 AKAP4 AKAP7 AKR1C3 ALG10B ALG12 ALX4 AMOT ANK1 ANK2 ANK3 ANKLE2 ANKMY2 ANKRD12 ANKRD18B ANKRD30A ANKRD30B ANKRD40CL ANKRD50 ANKRD6 ANKRD9 ANKUB1 ANO7 AP1AR AP3M1 APAF1 APEH APH1A API5 APOA5 APOBEC1 APOBEC3G APOE APPL1 ARFGEF3 ARHGAP27 ARHGAP28 ARHGAP31 ARHGDIA ARHGEF11 ARHGEF16 ARHGEF19 ARHGEF4 ARID1B ARID3A ARID5A ARMC5 ARNT2 ARR3 ARSF ASAP1 ASGR2 ASIC4 ASL ASPM ASZ1 ATAD2B ATAD3B ATF6 ATG14 ATG2B ATP10A ATP12A ATP1A4 ATP4A ATP8A1 ATP8B3 B3GALT5 B4GALT4 BAG2 BAG5 BAIAP3 BAZ1A BAZ2B BBS1 BCAR1 BCL9L BCO1 BCORL1 BICD2 BICDL2 BIRC6 BLM BMP15 BMP4 BOC BOD1L1 BPIFB3 BPTF BRAT1 BRCA1 BRCA2 BRCC3 BRD10 BRIP1 BRPF1 BRWD1 BRWD3 BSN BSX BTAF1 BTN2A1 BZW2 C11orf98 C12orf56 C14orf39 C16orf86 C16orf95 C16orf96 C17orf75 C1S C1orf167 C1orf94 C2CD4A C4BPB C4orf50 C4orf54 C5orf24 CA10 CABIN1 CABYR CACNA1A CACNA1D CACNA1F CACNA1G CACNA1I CACNA1S CACNA2D2 CACNG2 CAMK4 CAMSAP1 CAMTA1 CAMTA2 CAPN1 CAPN12 CAPN15 CAPN7 CAPN8 CARD10 CARMIL1 CASKIN2 CASP8 CASP8AP2 CASQ1 CASS4 CAST CATSPERT CBS CBX3 CCDC106 CCDC13 CCDC15 CCDC17 CCDC171 CCDC38 CCDC47 CCDC57 CCDC88B CCL20 CCN4 CCNB1IP1 CCT4 CD109 CD163L1 CD177 CD1B CD1D CD248 CD2AP CD5L CD72 CDC37 CDC42BPA CDC42BPB CDH10 CDHR2 CDHR3 CDHR5 CDIN1 CDKL2 CEBPZ CELSR1 CEMIP2 CENPT CEP164 CEP170 CEP250 CEP290 CEP57L1 CEP76 CFAP276 CFAP300 CFAP54 CFAP65 CFAP74 CFAP91 CHD2 CHD3 CHD6 CHD7 CHKA CHMP2B CHRNA6 CHRNB4 CIAO3 CKAP5 CLCN3 CLCN6 CLDN19 CLDN3 CLEC11A CLEC14A CLEC17A CLIC5 CLIP4 CLSTN1 CLUH CNGB1 CNTFR CNTNAP4 CNTRL COG6 COL11A1 COL1A2 COL20A1 COL21A1 COL22A1 COL25A1 COL4A3 COL4A6 COL6A1 COL7A1 COPS5 COQ9 CORO6 COTL1 COX7A2L CPEB4 CPED1 CPLANE1 CPSF3 CRACD CRB1 CRCP CREB3L4 CREBZF CRHR2 CRISPLD1 CRLF1 CRYBG1 CSE1L CSF1R CSF2RB CSMD3 CSPG5 CTC1 CTCFL CTNNB1 CTPS1 CTSC CTXN2 CUL2 CUL4B CUL7 CYB5R3 CYFIP2 CYP2A13 CYP2E1 DAB1 DAB2 DACT2 DACT3 DAPK1 DAPK2 DAZAP1 DBF4 DBP DCAF5 DCP1B DCXR DDHD1 DDX17 DEFB115 DENND1B DENND1C DENND2B DENND4B DENND4C DERPC DGKD DGKI DGKK DHX38 DICER1 DISP1 DLG5 DLGAP1 DLX3 DMD DMKN DMPK DMRTA2 DMXL2 DNAAF9 DNAH14 DNAH17 DNAH2 DNAH3 DNAH8 DNAH9 DNAI1 DNAI3 DNAJB1 DNHD1 DNMBP DOCK9 DOK7 DOT1L DPP3 DRC7 DRGX DRP2 DSC1 DSCAM DSP DSTYK DUOX2 DUSP22 DUSP29 DUSP7 DYNC2LI1 DYSF DZANK1 DZIP3 E2F7 EBAG9 ECHDC1 EDA EDA2R EEA1 EEF2 EFTUD2 EGFR EHD2 EID2 EIF2AK4 EIF2S3B EIF3A EIF4A2 EIF5AL1 ELAPOR1 ELF4 ELF5 EML2 EML6 ENAM ENDOV ENPP7 EPAS1 EPB41L3 EPB41L5 EPC2 EPHA2 EPHA4 EPN1 EPS8L1 ERICH6B ERMAP ERP27 ERV3-1 ESPL1 ETV2 ETV6 EVI5L EWSR1 EXOSC7 F8 FAAP20 FAM111B FAM135A FAM171A2 FAM171B FAM181A FAM184A FAM186A FAM217A FAM219B FAM221A FAM50B FANCD2 FARP2 FASN FAT1 FAT3 FAXDC2 FBLN2 FBXL8 FBXO24 FBXO31 FBXO34 FBXO7 FCAMR FCGBP FCHSD1 FCHSD2 FCRL3 FCSK FER1L5 FGD5 FGFRL1 FHOD1 FILIP1 FKBP8 FKRP FLG FLII FLNA FLNC FLVCR2 FMNL1 FN1 FNBP4 FNDC1 FNDC7 FOXC2 FOXI3 FOXL2 FOXN4 FREM1 FREM3 FRMD5 FRMPD4 FRY FSD1 FSIP2 FSTL3 FUT4 FXYD5 FXYD6 FYB1 FZD4 G0S2 G6PD GALNT16 GARNL3 GDF3 GDPD2 GGA2 GGA3 GGACT GGCX GIMAP7 GK GLS GMPR2 GNB2 GNB5 GNL3 GNRH1 GOLGA3 GOLGA4 GON4L GPATCH1 GPATCH2 GPD2 GPI GPKOW GPR152 GPR160 GPR34 GRAMD4 GREB1 GRIK5 GRINA GRPR GSTM5 GTF3C3 GUCY2F GULP1 GYG2 GZF1 GZMK H1-1 H1-10 H2AC17 H2BC17 H4C2 HACL2 HADHA HARS1 HAUS8 HBS1L HCFC2 HDAC6 HDAC9 HEATR1 HECW1 HENMT1 HEPH HEPHL1 HERC1 HERC2 HEXA HEXB HEY2 HIC1 HIVEP3 HK3 HKDC1 HMCN1 HMCN2 HMGCS2 HMGN5 HNRNPLL HNRNPM HOPX HPRT1 HRNR HSCB HSD11B1L HSD11B2 HSPA6 HSPBP1 HTR2C HTR5A HYCC2 IBTK IDO2 IFNAR2 IFNB1 IFT172 IGDCC3 IGIP IGSF1 IGSF21 IKBIP IL17A IL31RA IL6ST IMMP2L IMPG1 IMPG2 INPP5J INPPL1 INS-IGF2 INTS1 IPCEF1 IPO5 IPO9 IQANK1 IQCN IQGAP1 IQSEC3 IRF6 ISM2 ITCH ITFG1 ITGA1 ITGA7 ITSN2 JAKMIP1 JAKMIP3 JARID2 JPH3 JPH4 JUP KAT2B KAT8 KATNAL1 KCNG1 KCNH3 KCNK7 KCNT1 KCNT2 KCP KCTD21 KHNYN KIAA0513 KIAA1549L KIAA2012 KIF16B KIF17 KIF18B KIF1A KIF26A KIF4B KIF7 KIR2DS1 KIRREL2 KIRREL3 KL KLHL24 KLHL32 KMT2B KMT2E KPNA1 KPNA4 KPNA5 KREMEN1 KRT20 KRT9 KRTAP1-5 KRTAP13-4 LAMA2 LAMA3 LAMC1 LAMC3 LARP1B LCA5L LDHC LDLRAD3 LEKR1 LHFPL6 LHX5 LIFR LILRA1 LILRA3 LIX1L LLGL2 LMF2 LMNB1 LMTK1 LONP2 LOXHD1 LPIN1 LRCH4 LRP1B LRRC43 LRRC63 LRRC7 LRRC74A LRRFIP1 LRRIQ1 LRRIQ4 LRTM3 LSM7 LTBP4 LVRN LYPD6 MAB21L4 MACF1 MAD2L1 MAGEA6 MAGEH1 MALRD1 MAMDC4 MAML3 MAN1B1 MAN1C1 MAP1B MAP2K4 MAP2K7 MAP3K15 MAP3K19 MAP3K5 MAP3K8 MAP7D3 MAPDA MAPK15 MAPK8IP2 MAPKAP1 MARCHF11 MARK3 MAST1 MAST4 MATN2 MATN3 MBNL1 MCF2L MCM7 MCM9 MDH1B MDN1 MECP2 MED1 MED13L MED26 MED4 MELTF MEP1A MET MFSD11 MICU3 MIEF1 MIGA1 MINK1 MIOX MLIP MLLT10 MLPH MLXIP MME MMS19 MOB1B MOB2 MOB4 MOS MOV10L1 MPPED1 MPZ MROH2A MROH6 MROH7 MRPL12 MRPS28 MRPS31 MS4A18 MS4A6A MSH3 MSI1 MTA3 MTMR8 MTTP MTUS2 MUC12 MUC16 MUC17 MUC4 MUC6 MXD3 MXRA5 MYBL2 MYC MYCBP2 MYCL MYH11 MYH7B MYL11 MYLK3 MYO1A MYO5C MYRF NADK NBAS NBEA NBPF1 NCAM1 NCBP3 NCKAP1 NCOA4 NDN NDRG3 NEB NEDD9 NEFH NEK2 NELL1 NES NEUROG2 NFASC NFATC3 NFE2L1 NFIB NFU1 NFX1 NFXL1 NFYA NGLY1 NHSL3 NIBAN3 NIN NIPBL NIT1 NKAIN4 NLGN1 NLRP1 NLRP2 NMT1 NNT NOL10 NOL3 NOL6 NOL8 NOMO1 NOS1AP NOTCH1 NOX5 NOXA1 NPAP1 NPIPB11 NPR1 NR1I2 NR6A1 NRG3 NRXN1 NRXN2 NT5C1B NT5DC4 NTRK3 NUAK1 NUBPL NUCB1 NUCLEOLIN NUFIP1 NUP107 NUP205 NUP210 NUP50 NWD2 NXNL2 OCA2 ODAD1 OGT OPRM1 OR10V1 OR13C3 OR2AE1 OR2AT4 OR2B2 OR2G2 OR2T7 OR2Z1 OR4D5 OR51A2 OR51E1 OR52E8 OR5H1 OR5H14 OR5M9 OR6C76 OR7G2 OR8D4 OR8H2 OR8S1 ORMDL1 OSBP OSBPL3 OSBPL7 OSTC OTOGL OTOP2 OTUD4 OVCH1 OVOL2 P2RX3 PACSIN1 PAH PAK4 PANK2 PAPPA2 PARD3 PARN PARP12 PARPBP PAXIP1 PBLD PCBP4 PCDH19 PCDHB11 PCLO PCNT PCNX3 PCSK5 PCSK9 PCYT1A PDE2A PDE4C PDE4DIP PDE8A PDE9A PDILT PDS5B PDZD9 PDZRN4 PEAK1 PEAK3 PEAR1 PF4 PFKP PGAM1 PGAM4 PGC PGLYRP2 PGM1 PHACTR3 PHAF1 PHF12 PHF20L1 PHF24 PHLDB2 PHLPP1 PI16 PI4K2A PI4KA PIGL PIGR PIK3CA PIK3R1 PITPNM3 PITRM1 PKD1L1 PKHD1L1 PKN3 PLA2G2C PLAA PLAC8L1 PLCG2 PLCL2 PLEKHA2 PLEKHF1 PLIN1 PLOD2 PLSCR4 PLXNA1 PLXNB2 PMM2 PNMA1 PNPLA3 PNPT1 PODN POGLUT2 POGZ POLA1 POLE POLI POLM POLQ POLR1D POLR2A POLR2F PON1 POP1 PORCN POU2F1 PPAN PPIF PPM1B PPP1R16A PPP1R3G PPP1R9A PPP2R3A PPP2R5C PPP3R1 PPP4R3C PPP6R1 PPWD1 PRAMEF2 PRDM1 PRDM11 PRELID3B PRIMPOL PRKACG PRKCZ PRMT2IP PROC PROKR1 PROSER2 PRR30 PRR7 PRRX1 PRSS57 PRTFDC1 PRUNE2 PRX PSD PSD2 PSD3 PSEN1 PSENEN PSG8 PSMA3 PSMC2 PSMD12 PSMD2 PSPN PSRC1 PTAR1 PTCH2 PTGER1 PTP4A1 PTPDC1 PTPN5 PTPN6 PTPRE PTPRF PTPRG PTPRN PTPRU PUM1 PWWP2B PWWP3B PXDN PYCR2 QPCTL QSER1 QTMAN RAB11FIP1 RAB4A RABGAP1L RADIL RAI2 RANBP9 RAPSN RASA1 RASSF4 RBBP8 RBCK1 RBM10 RBM14 RBM15 RBM38 RBM46 REM1 RENBP REPS2 RESF1 RFC1 RFT1 RFX2 RGS11 RGS3 RGS7BP RGSL1 RHAG RHO RIC8B RICTOR RILP RIMKLB RIN1 RNASEH2B RNF123 RNF148 ROGDI ROS1 RP1L1 RP2 RPL17-C18orf32 RPN2 RRAGA RRAGB RRBP1 RRM1 RRP9 RSPH6A RSPO2 RSPO3 RUNX1 RYR2 RYR3 SACK1H SAGE1 SALL1 SAMSN1 SARS2 SCAF8 SCG3 SCGB2A1 SCN1A SCN2A SCTR SEC14L4 SEC14L5 SEC24C SEL1L SEL1L2 SEMA3B SENP6 SERPINA4 SERPINB2 SERPINB9 SETD4 SF3A3 SFXN5 SGO2 SGSM1 SGTB SH2D3C SH3BGRL2 SH3TC2 SHANK3 SHISAL1 SIAE SIDT2 SIK2 SIN3A SIRPB2 SIX4 SKA3 SKP2 SLC10A3 SLC12A6 SLC12A9 SLC14A2 SLC15A5 SLC19A1 SLC22A16 SLC24A2 SLC25A29 SLC25A3 SLC26A11 SLC26A3 SLC26A8 SLC37A4 SLC38A5 SLC45A4 SLC4A3 SLC51A SLC5A8 SLC66A2 SLC6A8 SLC7A8 SLC8A1 SLC8A2 SLC8A3 SLC9C2 SLCO1C1 SLCO4C1 SLFN5 SLITRK6 SLX4 SMCO2 SMG1 SMYD4 SNAP91 SNPH SNX29 SNX6 SOD2 SORT1 SOX13 SOX18 SP100 SP110 SPAG9 SPANXN1 SPATA13 SPATA31D1 SPATA31G1 SPATA31H1 SPATC1 SPDL1 SPECC1 SPEG SPEN SPG11 SPIN1 SPTBN4 SPTBN5 SPTLC3 SRGAP3 SRMS SRPRA ST6GALNAC2 STAB1 STAC2 STAG3 STARD3 STARD9 STK31 STK32C STK35 STMN2 STPG2 STRADB STRN4 STUM STX1B STXBP2 STXBP3 SULT1C2 SULT1E1 SUMF1 SUPT20HL2 SV2B SVOP SWSAP1 SYT14 SYT3 TACC2 TAF1C TAF9 TAOK3 TBC1D2B TBC1D8B TBCC TBX18 TBX3 TBX5 TCEAL3 TCHHL1 TCP11L1 TDRKH TECRL TEKT5 TEKTL1 TENT5D TEX13C TEX15 TEX261 TFCP2 TGM2 TH THADA THAP11 THBD THEM4 THEMIS THRAP3 TIAM2 TJP1 TLE3 TLE6 TLR2 TLR8 TMCC3 TMEM11 TMEM132D TMEM132E TMEM198 TMEM245 TMEM25 TMEM38B TMEM65 TMEM67 TMEM71 TMPRSS15 TMTC1 TNK2 TNN TNNI1 TNPO3 TNRC18 TOM1 TOP2A TOPBP1 TOR1AIP2 TP53 TPM2 TPPP3 TPTE TRAK2 TRAPPC9 TRERF1 TRHDE TRIB2 TRIB3 TRIM3 TRIM36 TRIM46 TRIM48 TRIM5 TRIM6 TRIM67 TRIOBP TRIP12 TRIP6 TRMT1 TRMT2B TRMT6 TRPC4 TRPM1 TRPM3 TRPV5 TRPV6 TRRAP TSC22D3 TSC22D4 TSPAN1 TSPO TSPYL2 TTC16 TTC3 TTLL2 TTLL4 TTLL5 TTLL9 TTN TTYH2 TUBA3C TUBGCP5 TXK TYMP U2AF2 UBAP1L UBB UBE2O UBE2Q2 UBN1 UBR2 UBXN8 UFL1 UMODL1 UMPS UNC13C UNC45A UNC45B UNC80 UQCR11 URGCP USP27X USP29 USP39 USP54 UTP6 VPREB1 VPS13B VPS13D VPS35L WARS1 WARS2 WDR19 WDR33 WDR5 WDR62 WDR7 WDR75 WDR83 WIF1 WNK3 WTIP XCL1 XIRP1 XPA XPC XPOT XRCC3 XRCC5 XRRA1 YOD1 ZAN ZBBX ZBTB10 ZBTB11 ZBTB4 ZC2HC1B ZC3H11B ZC3HC1 ZC4H2 ZCCHC2 ZDHHC17 ZDHHC18 ZFAND2A ZFHX2 ZFHX4 ZFP1 ZFP3 ZFP62 ZFYVE16 ZFYVE28 ZIC5 ZIK1 ZKSCAN8 ZMYM2 ZMYM4 ZMYND10 ZNF107 ZNF169 ZNF24 ZNF276 ZNF300 ZNF37A ZNF404 ZNF462 ZNF473 ZNF502 ZNF516 ZNF517 ZNF518A ZNF536 ZNF556 ZNF574 ZNF583 ZNF616 ZNF667 ZNF683 ZNF695 ZNF711 ZNF716 ZNF791 ZNF804B ZNF816 ZNF83 ZNF835 ZNF865 ZNF91 ZNF99 ZNHIT1 ZP4 ZRANB3 ZSWIM8
Column: 12672_2025_3921_MOESM2_ESM.xlsx-Sheet1-Annotated_Gene

Genes (6): APC BIN1 GPSM2 MLH1 PIK3CA TP53
Column: 12672_2025_3921_MOESM3_ESM.docx-0-Annotated_Gene

Genes (9): AMOT CD72 CLEC11A CRCP CTNNB1 ECHDC1 SLC7A8 TP53 YOD1
Column: 12672_2025_3921_MOESM4_ESM.docx-0-Gene

Paper: PMC12775201
